Gene lists read by software from the paper's tables and supplementary files (Rummagene). Names were converted to human gene symbols, whatever the organism studied; row order is not kept.

Genes (9): ATR, BRCA1, FAN1, FANCD2, FANCI, FANCM, POLQ, REV3L, TOP3A
Column: 41467_2024_50861_MOESM4_ESM.xlsx-Data-Fig3-Fig_3e_mRNA_levels_of_FA_genes

Genes (12): ATR, BRCA1, BRCA2, EME1, FAN1, FANCD2, FANCM, POLH, POLQ, REV3L, SLX4, TOP3A
Column: 41467_2024_50861_MOESM4_ESM.xlsx-Data-sFig4-sFig_4a

Paper: PMC11310337
